Paper: PMC11652107
Gene lists read by software from the paper's tables and supplementary files (Rummagene). Names were converted to human gene symbols, whatever the organism studied; row order is not kept.

Column: CTM2-14-e70111-s008.xlsx-Proteins-Gene_Symbol
Genes (264): EIF4B, RPL4, RPL8, SCYL2, DDX54, DHX9, TDRD9, RALY, SLC3A2, ACTN1, DDX21, RPL24, FLG, CASP14, ILF3, EEF1A1, FLG2, AGL, KRT16, RPL28, SLC1A5, RPL7, HP1BP3, SSRP1, SBSN, KRT9, MYH9, FASN, CAPZA2, RPS6, KRT78, MRPL47, RPL13, MYBBP1A, PPA1, VNN1, RALYL, RPL32, ARF3, DDB1, DNAJC9, HSPA6, NCBP1, NOP2, EEF1D, DDX18, VDAC2, MRPL39, FLNB, MRPL43, NUCLEOLIN, RPS10, H1-5, KRT1, HSP90AA1, RDX, HNRNPR, JUP, MAP4K4, DCD, MCM6, PABPC1, TARS1, RPS2, H2BC21, LDHA, IGF2BP2, ZCCHC8, MTHFD1, C1QBP, HNRNPCL1, FLNA, IGF2BP1, LMNA, SFPQ, RPS23, TPI1, ATP1A1, DDX27, A2M, KRT6A, SERPINC1, DDX1, RPL21, MRPL4, LRRC59, LDHB, KRT10, SYNCRIP, PSMB2, HSPA9, TUBB, WDR5, RPL27A, MOV10, TOP3A, KRT19, ALB, MVP, PLS1, HSP90AB1, HRNR, PCBP2, IGF2BP3, KLHL22, MAP4, PHB2, HSP90B1, HNRNPU, RPS24, DSP, RPL35, PRDX1, FXR1, PRMT5, HSPD1, RPL6, YWHAE, MDH2, HNRNPH3, NOC3L, CCDC124, MRPS23, PCNA, KHSRP, PKM, ANXA2, MCM7, ACTB, CAT, SUPT16H, TUBB4B, RPN1, PABPC4, AKR1B10, VDAC3, EPRS1, SRPK1, KRT2, MTDH, DHX15, IARS1, FLII, HNRNPAB, RPA2, ALDH3A1, H1-10, SRP72, RPL26, ANXA1, RPL9, PWP1, HNRNPD, KIF11, TUBA4B, ATP5F1B, PSAT1, ENO1, GNL3, AP2B1, RPL27, STT3B, RPL15, PARP1, NPM1, HNRNPA2B1, IGLL5, KRT5, CLTC, CSNK1A1L, NKRF, TUSC3, AKR1D1, RPL7A, RPS7, NPEPPS, PPIA, RPL23A, SMARCA5, TEFM, MTREX, RPS4X, AP2A1, RPL11, YBX1, LARS1, RPLP0, TPM4, DDX3X, ABCF1, IMPDH2, RPS3, PRKRA, RPS9, RPL18A, SRSF3, GAPDH, ELAVL1, LIG3, HNRNPUL2, GOT2, KRT14, AHNAK, RPL17, NXF1, RPA1, RPL12, HMBS, ATP5F1A, ARG1, ALYREF, SERPINF2, NACA, RPL5, KPNB1, HSPA8, PDCD11, DNAJA3, NLRP2, RPS25, XRCC6, UGP2, HSPA5, XRCC5, EIF2S1, SERPINB12, TOP1, RSL1D1, FMR1, SLC25A6, H1-3, RPL14, UPF1, MRPS22, TUBA1A, RBM7, TSPYL2, CSTA, DHX30, H1-0, F9, CMYA5, MRTO4, KIF2A, HNRNPA1, MRM1, NMNAT1, POLR2H, PRKDC, RBM28, HSPA4, FBL, TOP2A, POP1, RPS3A, RECQL, RPL3, RPF2, DDX5, HNRNPA0, CAD, HNRNPUL1, RPL18, HMGA1
